Source: Rummagene, which extracts columns of genes from supplementary tables. Genes are given as human symbols even where the study used another organism, and not in the table's order.

Genes (23): BPHL L2HGDH EPB41L5 ACADSB CA4 CLCN5 ACAT1 TMEM174 ANK3 FREM2 MYL3 NDRG2 ALDH6A1 HIBCH NR3C2 WDR72 PCCA C1orf210 AUH PANK1 CDKL1 PRKD1 TRPM3
Column: main.pdf-1-CDKL2

Genes (53): JAK3 NDRG2 CARD11 CDKL2 AUH ADAMTS14 CDKL1 BATF WAS CA4 PANK1 TRPM3 FMNL1 PRKD1 EPB41L5 L2HGDH BPHL DOK3 RGS19 ACADSB FREM2 SH3BP1 GMIP TNFSF13B C1S ALDH6A1 DEF6 FCGR1A CLCN5 SPI1 MYL3 TMEM174 NCF4 ACAT1 CD72 SERPINF1 FCHO1 GPR84 ANK3 SLAMF8 PYCARD AIM2 C1R LY96 RGS10 ADAM12 WDR72 NR3C2 PCCA HIBCH FOXP3 FERMT3 C1orf210
Column: main.nxml--Gene
Caption: clinical samples indicated that most genes in the classifier were differentially expressed in ccRCC (**Table 2**)  Differential expression of the genes in the classifier between ccRCC and normal samplesAIM2ADAMTS14FCGR1ACD72BATFGPR84SLAMF8TNFSF13BCARD11DOK3SPI1SH3BP1JAK3FOXP3FMNL1C1SPYCARDFCHO1FERMT3WASLY96NCF4DEF6C1RADAM12GMIPRGS19SERPINF1RGS10CDKL2PRKD1CDKL1AUHBPHLNDRG2ANK3CLCN5L2HGDHFREM2C1orf210HIBCHPANK1PCCAEPB41L5CA4ACAT1WDR72NR3C2TRPM3MYL3ACADSBALDH6A1TMEM174

Paper: PMC10256830
